Paper: PMC7491193
Source: Rummagene, which extracts columns of genes from supplementary tables. Genes are given as human symbols even where the study used another organism, and not in the table's order.

Column: 13045_2020_Article_960.nxml--Genes
Caption: regulating therapy resistance in various cancers [118, 119], including colon cancer and GBM (Table **2**)  Summary for the extrachromosomal circular DNA-linked drug resistanceDHFREGFRvIIIMDM2HER2c-MycMYCNMDR1CA125
Genes (6): DHFR, ERBB2, MDM2, MUC16, MYC, MYCN
